Paper: PMC8620589
Gene lists read by software from the paper's tables and supplementary files (Rummagene). Names were converted to human gene symbols, whatever the organism studied; row order is not kept.

Column: nutrients-13-03751.nxml--Growth_Factor
Caption: the mechanism of action (Table 1) and reported levels of GFs in breast milk (**Table 2**)  Human milk growth factor concentrations with comparisons by preterm birth status and stage of lactationEGFHBEGFIGF1IGF2VEGFEPOG-CSF
Genes (6): IGF2, HBEGF, IGF1, EPO, VEGFA, EGF
